Source: Rummagene, which extracts columns of genes from supplementary tables. Genes are given as human symbols even where the study used another organism, and not in the table's order.

Genes (11): WFDC2, NUCB2, PARK7, YWHAB, A1BG, SELENBP1, ACTBL2, AKR1A1, ELANE, CAP1, LPO
Column: 41598_2022_Article_5229.nxml--Gene_name
Caption: 4 and 8 weeks of treatment with rhNGF (T4andT8, respectively). Venn diagram in Fig. **1**  Unique proteins identified in the three different clinical conditions: at baseline (T0), after 4 (T4) and 8 weeks (T8) of treatment with rhNGFAKR1A1CAP1YWHABELANEACTBL2PARK7NUCB2WFDC2A1BGLPOSELENBP1

Paper: PMC8786855
